Paper: PMC5747502
Gene lists read by software from the paper's tables and supplementary files (Rummagene). Names were converted to human gene symbols, whatever the organism studied; row order is not kept.

Column: pbio.2004086.s008.docx-0-Gene
Caption: ISG. Numbers on the left of each row identify each ISG as listed in **S3 Table**  Core mammalian ISGs shown in Fig 5A.(DOCX)  Click here for additional data file
Genes (40): ADAR AZI2 B2M DTX3L EIF2AK2 ERAP1 HERC6 IFIT2 IFIT3 IRF1 IRF7 IRF9 ISG15 ISG20 MORC3 MOV10 MX1 N4BP1 NLRC5 NUB1 PARP12 PARP9 PML PSMB10 PSMB8 PSMB9 PSME1 PSME2 RBCK1 RFX5 RNF19B RNF213 RNF31 RSAD2 SAT1 SHISA5 SMOC1 UBA7 UBE2L6 ZC3HAV1

Column: pbio.2004086.s008.docx-0-Gene_1
Caption: ISG. Numbers on the left of each row identify each ISG as listed in **S3 Table**  Core mammalian ISGs shown in Fig 5A.(DOCX)  Click here for additional data file
Genes (39): C2 CASP8 CD274 CD47 CMPK2 CMTR1 DHX58 DNAJA1 DNAJC13 EHD4 FMR1 IFI35 IFIH1 IL15RA LGALS9 MYD88 NMI PARP14 RICTOR RIGI RNF114 SERTAD1 SLC25A28 SOCS1 SP110 STAT1 STAT2 TDRD7 TENT5A TNFSF10 TRAFD1 TRIM21 TRIM25 USP18 USP25 WARS1 XAF1 ZCCHC2 ZNFX1

Column: pbio.2004086.s017.xlsx-ASEPs-GeneName
Caption: available in S2 Data, with the required input files available as S5 Data and **S6 Data**  List of confirmed antiviral genes required as input for S2 Data.This file contains data required to run the code present in S2 Data that is used to generate Fig 3B. This file is referred to as ASEPs in the R code.(XLSX)  Click here for additional data file
Genes (21): ADAR CH25H GBP5 HERC5 IDO1 IFI16 ISG15 ISG20 MORC3 MOV10 MX1 MX2 OASL PARP12 SAMHD1 SAT1 SLFN11 SP100 TRIM21 TRIM22 TRIM5

Column: pbio.2004086.s017.xlsx-ASEPs-H_sapiensEnsembl
Genes (40): ADAR APOBEC3F APOBEC3G BST2 CH25H EIF2AK2 GBP1 GBP5 HERC5 IDO1 IFI16 IFIT1 IFIT2 IFIT3 IFITM1 IFITM2 IFITM3 ISG15 ISG20 MORC3 MOV10 MX1 MX2 OAS1 OAS2 OASL PARP12 PML RNASEL RSAD2 SAMHD1 SAT1 SHISA5 SLFN11 SMC6 SP100 TRIM21 TRIM22 TRIM5 ZC3HAV1

Column: pbio.2004086.s012.xlsx-Fig1E-Gene_name
Caption: represents a gene that is differentially expressed in response to type I IFN treatment (**S1 Data**)  The raw values relative to the figures displayed in this study.This file contains the data used to plot Figures displayed in the manuscript. R code and separate files used as inputs for the R code are present as additional files.(XLSX)  Click here for additional data file
Genes (61): ADAR AZI2 B2M CD274 CD47 CMPK2 CMTR1 DHX58 DNAJC13 DTX3L EIF2AK2 ERAP1 FMR1 IFI35 IFIH1 IFIT2 IFIT3 IL15RA IRF1 IRF7 MORC3 MOV10 MX1 MYD88 N4BP1 NLRC5 NMI NUB1 OAS1 PARP12 PARP14 PARP9 PML PNPT1 RFX5 RICTOR RNF114 RNF19B RNF213 RSAD2 SAT1 SHISA5 SOCS1 STAT1 STAT2 TAP1 TAP2 TAPBP TAPBPL TENT5A TLR3 TNFSF10 TRAFD1 TRIM21 TRIM25 UBE2L6 USP18 USP25 ZC3HAV1 ZCCHC2 ZNFX1

Column: pbio.2004086.s012.xlsx-Fig2-Gene_name
Genes (51): AIM2 BCL10 BRCA1 CARD9 CHUK DDX3X DDX41 DDX60 DHX29 DHX36 DHX58 DHX9 IFI16 IFIH1 IKBKB IKBKE IKBKG IRAK1 IRAK4 IRF1 IRF3 IRF7 IRF9 LRRFIP1 MAP3K7 MAVS MRE11 MYD88 NFKB1 NFKB2 NFKBIA PRKDC RAD50 RIGI RIPK1 RNF135 STAT1 STAT2 STAT6 STING1 TANK TBK1 TICAM1 TLR3 TLR7 TLR8 TLR9 TRAF3 TRAF6 TRIM25 ZBP1

Column: pbio.2004086.s012.xlsx-Fig_3C-Gene_name
Genes (42): ADAR APOBEC3F APOBEC3G BST2 CH25H EIF2AK2 GBP1 GBP5 HERC5 IDO1 IFI16 IFIT1 IFIT2 IFIT3 IFITM1 IFITM2 IFITM3 ISG15 ISG20 MNDA MORC3 MOV10 MX1 MX2 OAS1 OAS2 OASL PARP12 PML PYHIN1 RNASEL RSAD2 SAMHD1 SAT1 SHISA5 SLFN11 SMC6 SP100 TRIM21 TRIM22 TRIM5 ZC3HAV1

Column: pbio.2004086.s012.xlsx-FigS3A_S3C-Gene_names
Genes (1673): AASS ABCA1 ABCC3 ABHD13 ABHD17B ABHD2 ABI1 ABR ABTB2 ACACB ACADL ACADM ACADSB ACER2 ACKR4 ACO1 ACOT9 ACSF3 ACSL1 ACSS1 ACTR2 ACTR3 ACTRT3 ACVR1B ACVRL1 ADAM17 ADAM33 ADAR ADD3 ADGRE5 ADH5 ADSS2 AEBP2 AFAP1 AFAP1L1 AFF2 AFTPH AGFG1 AGO2 AGPAT4 AHI1 AHNAK2 AIDA AIFM1 AK3 AKAP11 AKAP12 AKAP13 ALAS1 ALCAM ALDH1A1 ALDH9A1 ALPK1 ALX1 AMER1 AMIGO3 AMMECR1 AMOT ANGPT1 ANGPTL1 ANGPTL4 ANK2 ANKFY1 ANKIB1 ANKMY2 ANKRD12 ANKRD17 ANKRD37 ANO10 ANO6 ANPEP ANTXR1 ANXA1 ANXA11 ANXA2R ANXA4 ANXA5 AP2B1 AP3B1 AP5B1 APC APLP2 APOBEC3H ARAP2 ARF6 ARFIP1 ARG2 ARHGAP10 ARHGAP21 ARHGAP42 ARHGAP6 ARHGEF11 ARHGEF3 ARHGEF6 ARID4A ARID4B ARID5A ARID5B ARL4A ARL5B ARMH4 ARPC5 ARRDC4 ARSK ASAH1 ASB13 ASB9 ASPH ASPHD2 ASPN ASRGL1 ASXL1 ATAD1 ATAD2 ATF3 ATG12 ATG4A ATM ATP10A ATP10D ATP11C ATP1A1 ATP2A2 ATP5IF1 ATP6AP2 ATP6V1A ATP8B2 ATP9B ATXN7 AUTS2 AXL AZI2 B2M B3GNT5 B4GALNT2 B4GALT1 B4GALT3 B4GALT5 BACH1 BAG1 BAK1 BAMBI BATF2 BATF3 BAZ1A BAZ2A BCAR3 BCAS3 BCL2L14 BCL9 BCLAF1 BCOR BCORL1 BDKRB1 BFAR BICC1 BID BIN1 BIN3 BIRC6 BLNK BLTP1 BLTP3A BLZF1 BMAL2 BMPR1A BMPR1B BMPR2 BRCA1 BROX BSCL2 BSDC1 BTAF1 BTF3L4 BYSL C2 C21orf91 C2CD3 C4A C5AR2 C5orf22 C5orf24 C6orf62 C9orf85 CAB39L CABLES1 CADPS2 CALCOCO2 CAMK2D CAMK2N1 CAPZA1 CAPZA2 CARD19 CARMIL1 CARS1 CASP1 CASP10 CASP3 CAST CBLL1 CBLN3 CBR3 CBX4 CCBE1 CCDC12 CCDC122 CCDC126 CCDC25 CCDC6 CCDC80 CCHCR1 CCL11 CCL2 CCL3L1 CCL5 CCN2 CCNJ CCNK CCNL1 CCR5 CCRL2 CD247 CD274 CD38 CD40 CD47 CD59 CD68 CD83 CD86 CD9 CDADC1 CDC14A CDC37L1 CDC42BPA CDC42EP2 CDC42SE1 CDC50B CDCP1 CDH11 CDH18 CDHR4 CDK12 CDK14 CDK6 CDYL2 CEBPG CEBPZ CEBPZOS CEMIP2 CENPF CEP120 CEP152 CEP192 CEP44 CERS5 CFAP100 CFAP20DC CFAP418 CFB CFLAR CGAS CHAC1 CHCHD7 CHI3L1 CHI3L2 CHM CHMP5 CHORDC1 CHST11 CHST15 CHST2 CHST3 CHSY1 CHTOP CISH CITED2 CKAP4 CLCN4 CLDN18 CLEC14A CLEC2D CLIC2 CLIP1 CLMN CLN5 CLPX CMPK2 CMTM6 CMYA5 CNIH4 CNN3 CNNM2 CNNM4 CNOT2 CNOT4 CNOT9 CNP CNTFR COL14A1 COL27A1 COL6A2 COMMD1 COMMD4 CORO1B CORO2A COX5A COX6C CP CPD CPNE1 CPNE8 CREB3L1 CREBRF CREG1 CREM CRYBG3 CRYZ CSF1 CSNK1G1 CSPG5 CSRP2 CTNNB1 CTNNBL1 CTNND1 CTSB CTSL CTSO CTSS CTSV CUBN CUEDC1 CUL2 CUL4B CWF19L1 CWF19L2 CXCL10 CXCL12 CXCL16 CXorf38 CYBC1 CYBRD1 CYLD CYP7B1 CYSTM1 CYTH1 DAAM1 DACT3 DAXX DBF4 DCK DCP2 DCPH1 DCUN1D3 DDHD2 DDI2 DDX3X DDX3Y DDX42 DDX60 DECR1 DEDD DEK DENND1B DENND3 DEPP1 DHRS11 DHX16 DHX30 DHX58 DIPK2A DKK3 DLG3 DLL1 DLL4 DLX1 DMD DMP1 DMTN DMXL1 DNAJA1 DNAJB1 DNAJB4 DNAJC1 DNAJC13 DNAJC17 DNAJC3 DNAJC7 DNASE2 DNM2 DNPEP DOCK10 DONSON DOP1A DOT1L DPYD DRAM1 DRAM2 DROSHA DST DTNBP1 DTX3L DUSP10 DUSP15 DUSP9 DYNLL2 DYSF E2F3 EBF2 EBF3 ECM2 ECPAS EDN1 EDNRA EED EEIG1 EFEMP1 EFR3A EGLN3 EGR1 EGR2 EHD1 EHD4 EIF2AK2 EIF2S1 EIF3A EIF4E ELAVL1 ELF1 ELF2 ELF4 ELK4 ELMO2 EMC2 EMC3 EMILIN2 ENDOD1 ENOX1 ENPP1 ENTPD4 ENTPD7 EOGT EPHA4 EPS15 EPS8 ERAP1 ERAP2 ERBIN ERC1 ERGIC2 ERH ERICH5 ERP29 ERP44 ETFRF1 ETS1 ETV1 ETV3 ETV6 ETV7 EWSR1 EXOC5 EXT1 EXTL3 EYA3 EZR F11R F2RL2 FADD FAM111A FAM111B FAM114A2 FAM13B FAM162A FAM171A1 FAM171B FAM180A FAM204A FAM32A FAM76A FAP FAS FASTKD1 FAT1 FBN1 FBXO32 FBXO33 FBXO39 FBXO48 FBXO7 FBXO8 FBXW11 FCHO2 FCHSD2 FEM1C FGF1 FGF2 FGFR1OP2 FGFR2 FGL2 FILIP1L FJX1 FKBP1B FKBP9 FLI1 FLNC FLRT3 FLT1 FLVCR1 FMNL2 FMO4 FMR1 FNBP1 FOSL1 FOXO3 FOXP4 FREM2 FRG1 FRZB FST FUCA1 FUCA2 FUNDC1 FUT8 FYCO1 FYN FYTTD1 FZD4 FZD5 FZD6 G6PC3 GABRP GADD45B GALC GALNT10 GALNT16 GALNT5 GATA6 GATM GBP1 GBP2 GBP4 GBP5 GBP6 GCC2 GCLM GCNT1 GCNT4 GDAP1 GDAP2 GFI1 GFPT2 GGH GGN GIMAP1 GINM1 GJC1 GK5 GKAP1 GLDN GLI2 GLIPR1 GLMP GLT8D1 GLUD1 GLUL GM2A GMPPB GMPR GNA13 GNG10 GNG11 GNG2 GOLGB1 GOSR1 GOT2 GPBP1 GPC4 GPD2 GPR155 GPR63 GPRC5B GPX8 GSDMD GSK3B GSS GSTM2 GSTM4 GTF2B GTF2F1 GTF2H1 GTPBP1 GTPBP10 GTPBP8 GUCY1A1 HACD4 HAX1 HEATR5A HEATR5B HECTD2 HEG1 HELQ HERC3 HERC5 HES4 HES6 HEXB HEY1 HEY2 HGSNAT HIC2 HIKESHI HIPK2 HIPK3 HIRA HIVEP1 HIVEP2 HK1 HLCS HLX HMCES HMGA1 HMGCR HMGCS1 HNMT HNRNPH3 HNRNPK HOXA2 HOXD13 HP1BP3 HPS5 HRH1 HSD17B11 HSD17B14 HSD17B7 HSPA8 IBA57 ICAM1 IDO1 IER2 IFI27L2 IFI30 IFI35 IFI44 IFI44L IFIH1 IFIT1 IFIT2 IFIT3 IFITM1 IFT25 IFT57 IGF2BP2 IGF2BP3 IGFBP4 IGFBP5 IGFBP7 IKZF2 IL13RA1 IL15RA IL17RC IL18BP IL33R IL4I1 IL4R IL6ST IL7 ING2 INO80 INPP1 INPP5F INSIG1 INTS10 INTS2 INTS6 INTS6L IP6K1 IQSEC2 IRAK4 IRF1 IRF2 IRF3 IRF5 IRF7 IRF9 IRS1 ISG20 ISLR ITGAV ITGBL1 ITM2B ITSN1 IZUMO4 JADE2 JADE3 JAK2 JAM2 JAM3 JARID2 JCAD JMJD4 JUNB KAT2A KAT5 KAT6A KCNA1 KCNJ8 KCTD2 KDM2A KDM3A KDM7A KDM8 KHNYN KIAA0232 KIAA0753 KIAA1217 KIAA1549L KIDINS220 KIF15 KIF18A KIF1B KIF20B KIF21B KIF3A KLF13 KLF4 KLF9 KLHL15 KLHL26 KLHL28 KLHL5 KLHL9 KMT5A KPNA1 KRAS KRIT1 KSR1 LACTB LAMA4 LAMB1 LAMP2 LAMTOR2 LAMTOR3 LCOR LEO1 LGALS8 LIFR LIG4 LIMA1 LIN52 LIPA LITAF LIX1 LMBRD2 LMO2 LMO4 LNPEP LOX LPAR6 LRCH1 LRCH3 LRIF1 LRRC14 LRRC15 LRRC40 LRRC75A LRRC8C LRRN3 LTBP1 LTBP2 LTBR LXN LY96 LZTS2 M6PR MAB21L2 MACF1 MACIR MAFB MAFK MAGED2 MAGI1 MAGOH MAGT1 MAK MAML2 MAN1A1 MANEA MAP1B MAP2K2 MAP3K1 MAP3K14 MAP3K4 MAP3K7 MAP4K4 MAPK8IP3 MARCHF5 MASTL MAT2B MATN2 MAX MBD2 MBNL1 MBOAT1 MBOAT2 MCL1 MCU MCUB MDM4 MECOM MED13 MED13L MED18 MED25 MED7 METAP1 METTL6 MFAP2 MFAP5 MFSD1 MFSD12 MGAT1 MGST3 MICALL2 MICU1 MICU2 MIER3 MKLN1 MKX MLKL MLXIP MMAA MMADHC MMP1 MMP12 MMUT MNAT1 MOB3C MON2 MORC3 MORN2 MOSPD1 MOV10 MPDZ MR1 MRAP2 MRAS MRPL32 MRPL50 MRPS33 MSC MSL2 MSL3 MSN MST1R MSX1 MT-ATP8 MT-CO1 MT1X MTDH MTF2 MTMR4 MTRF1 MUC1 MVK MVP MX1 MX2 MXD1 MYC MYCBP2 MYD88 MYL12B MYNN MYO1D MYOF N4BP1 NAAA NABP1 NADK2 NAMPT NAV1 NBN NBR1 NCAM1 NCEH1 NCF1 NCKAP1 NCKIPSD NCOA1 NCOA2 NCOA3 NCSTN NDRG1 NDUFAB1 NDUFS4 NECTIN2 NEDD4 NEMP2 NF1 NFATC2IP NFATC4 NFE2L1 NFKB1 NFKBIA NFKBIZ NFXL1 NGLY1 NHSL1 NIBAN1 NIN NKAP NKIRAS2 NKRF NKX2-2 NKX3-1 NMI NOAZFP NOD1 NOSIP NPAT NPEPPS NQO2 NR2F1 NR2F2 NR3C1 NRL NSD3 NSMCE3 NSMCE4A NT5E NTM NTN1 NUAK2 NUB1 NUDT9 NUMB NUP214 NUP62CL NUP98 NXPE3 NXT2 NYX OAF OAS1 OAS2 OASL OGG1 OLFML2B OPTN OSBPL10 OSBPL3 OSBPL6 OSBPL9 OSMR OSR2 OTUD4 OXNAD1 P2RX7 P3H2 P4HA1 PAFAH2 PAIP1 PALB2 PALMD PALS1 PANX1 PAPLN PAPOLA PARP10 PARP11 PARP14 PARP3 PARP4 PARP9 PAX2 PCDH1 PCDH19 PCGF5 PCNX1 PCOLCE2 PCYOX1 PDCD10 PDCD4 PDE12 PDGFRA PDIA3 PDIK1L PDK1 PDLIM5 PDP1 PDPK1 PDRG1 PDZRN4 PEAK1 PECAM1 PECR PEX13 PEX19 PFKFB2 PFKFB4 PFKP PGA5 PHACTR1 PHACTR4 PHC1 PHC2 PHC3 PHF11 PHF19 PHIP PHLDA1 PHLPP1 PI4KB PIGN PIK3CA PIK3IP1 PIK3R1 PIKFYVE PIM3 PISD PITX2 PKDCC PKIG PKN2 PKP4 PLAC8 PLAG1 PLCB3 PLCE1 PLCL2 PLEKHA2 PLEKHA4 PLEKHA5 PLEKHA7 PLEKHM1 PLEKHM2 PLEKHN1 PLGRKT PLK2 PLOD2 PLPBP PLPP1 PLPP5 PLS3 PLXNA2 PLXNC1 PMAIP1 PMEPA1 PML PNKP POLH POLI POLK POLR3GL POMGNT2 POP7 POSTN POT1 PPA1 PPARGC1B PPFIBP1 PPHLN1 PPME1 PPP1CB PPP1R16B PPP1R1B PPP2R2A PPP4R3B PPP4R4 PPTC7 PRDM1 PRDX4 PREB PRICKLE2 PRKAR1A PRKCD PRKCE PRKCH PRKCI PRKD2 PRKD3 PRKX PRMT9 PRP4K PRPF8 PRR5L PRRC2C PRRG1 PRRG4 PRSS56 PRTFDC1 PSMA3 PSMA4 PSMA5 PSMA6 PSMB4 PSMB8 PSMB9 PSME1 PSME2 PSME4 PTBP3 PTGES PTGES3 PTGIR PTGIS PTK2 PTK2B PTOV1 PTPA PTPN1 PTPN13 PTPN2 PTPRG PTPRJ PTPRK PTX3 PVR PXK QKI R3HCC1L RAB21 RAB27A RAB32 RAB33B RAB35 RAB3GAP1 RAB4A RAB8B RABEPK RACGAP1 RAD52 RALB RALGDS RANBP9 RAPGEF2 RASA1 RASA3 RASGEF1B RASGRP3 RASL11B RASSF8 RBBP5 RBBP6 RBM18 RBM25 RBM39 RBMS1 RBMS2 RBPJ RCBTB1 RCBTB2 RCL1 RDX REC8 REEP5 REL RELA RELCH RFFL RFTN2 RFX5 RGCC RGL1 RGS2 RGS20 RHBDD1 RHBDF2 RHBDL2 RHBDL3 RHOB RHOJ RHPN2 RIC1 RIC8B RICTOR RIDA RIGI RILPL2 RIPK1 RIPK2 RIPK3 RIPOR3 RIT1 RLF RMDN1 RMDN3 RMND1 RNASEL RND1 RND3 RNF125 RNF138 RNF141 RNF152 RNF19A RNF19B RNF20 RNF213 RNF38 RNGTT RNMT ROBO1 ROR2 RPAP1 RPAP2 RPL22L1 RPL39 RPL9 RPRD1B RPS27L RPS6KA3 RPUSD3 RRAGC RRM1 RSAD2 RSF1 RSPO3 RTCB RTF1 RUBCN RUBCNL RUFY3 RUNX1T1 RUNX2 RUSC1 S100A10 S100A14 S100A16 SAMD8 SAMD9 SAMHD1 SAP30L SAT1 SBNO2 SC5D SCAF11 SCAMP1 SCAMP3 SCARB1 SCARB2 SCFD2 SCHIP1 SCNN1G SCPEP1 SCYL3 SDCBP SDF2 SDSL SEC24B SEC62 SEC63 SEMA3D SEMA4D SEMA6B SENP7 SEPTIN6 SEPTIN8 SERPINB2 SERPING1 SERTAD1 SERTAD2 SERTAD3 SETD1B SETD2 SETD7 SETD9 SETDB1 SETDB2 SETX SF1 SFT2D1 SGCE SGMS1 SGSM3 SH3BP2 SH3GLB1 SHFL SHISA5 SHROOM1 SIDT2 SIM1 SIPA1L1 SIRT1 SIX1 SKIL SLC10A7 SLC12A2 SLC12A7 SLC15A3 SLC1A3 SLC22A15 SLC25A21 SLC25A25 SLC25A28 SLC25A38 SLC25A40 SLC25A6 SLC27A2 SLC2A12 SLC2A13 SLC2A6 SLC30A1 SLC30A7 SLC35A1 SLC35F6 SLC36A1 SLC36A4 SLC37A2 SLC38A2 SLC41A1 SLC41A2 SLC75A1 SLC9A1 SLC9A6 SLK SLU7 SLX4IP SMAD6 SMAGP SMARCA5 SMC5 SMCHD1 SMG8 SMIM19 SMIM7 SMNDC1 SMPDL3B SNAI2 SNAPIN SNRK SNRNP35 SNX10 SNX25 SNX27 SNX3 SNX9 SOAT1 SOCS1 SOCS7 SOD2 SOD3 SORBS3 SORT1 SP1 SP140 SPATS2L SPC25 SPCS1 SPHK1 SPIN1 SPON1 SPPL2A SPRED3 SPTAN1 SPTB SPTLC2 SPTLC3 SQOR SRC SRI SRPX2 SRSF11 SSH2 SSU72 ST3GAL5 ST8SIA4 STAG2 STAMBP STARD5 STARD8 STAT1 STAT2 STAT3 STEAP3 STEAP4 STIM1 STING1 STK11 STK3 STN1 STOM STOML1 STOML3 STRAP STRN STS STT3B STX11 STX12 STX17 STXBP1 STXBP2 STXBP3 SUDS3 SULT1C4 SUPT6H SUSD6 SVIL SWT1 SYCP2 SYN1 SYNE2 SYNJ2 SYNJ2BP SYT17 TAB2 TAB3 TACC2 TACSTD2 TADA1 TAF15 TAF4B TAGAP TAL1 TANC2 TAOK3 TAP1 TAP2 TAPBP TAPBPL TAPT1 TASOR2 TATDN3 TAX1BP1 TBC1D1 TBC1D16 TBC1D19 TBC1D32 TBCA TBCC TBKBP1 TBPL1 TBX18 TBX21 TCF21 TCF4 TCF7L2 TCIRG1 TDP2 TDRD7 TEAD4 TEC TENT2 TENT5A TERF2IP TET2 TFAP2A TFPI2 TGFB1 TGFB2 TGFB3 TGFBR3 TGIF1 TGM1 THAP2 THOC2 THOC7 THY1 TIA1 TICAM2 TIFA TIGAR TIMD4 TIMP1 TIMP2 TIPARP TIRAP TLE4 TLK1 TLK2 TLR1 TLR2 TLR3 TLR6 TM4SF1 TM7SF3 TM9SF2 TMED2 TMEM100 TMEM106A TMEM107 TMEM115 TMEM128 TMEM140 TMEM158 TMEM243 TMEM268 TMEM47 TMEM59 TMEM63A TMEM87B TMF1 TMOD3 TMSB4X TNC TNFAIP1 TNFAIP6 TNFAIP8 TNFRSF1A TNFSF10 TNFSF13B TNFSF9 TNIP1 TNK2 TNRC6B TNS2 TOB1 TOP1 TOPORS TOR1B TOR3A TPBG TPD52 TPM3 TRA2A TRAF2 TRAF3IP2 TRAFD1 TRAM1 TRAPPC6B TREX1 TRIM14 TRIM21 TRIM25 TRIM26 TRIM37 TRIM5 TRIM6 TRPC3 TRPM7 TRPS1 TSC22D1 TSLIG3C TSPAN1 TSPAN5 TSPAN6 TSPO TSSK4 TTC23 TTC31 TTC39C TTC7A TTC9 TUBD1 TUFT1 TULP3 TXN TXNDC12 TXNDC15 TXNIP U2SURP UAP1 UBA3 UBA7 UBAP1 UBAP2L UBB UBD UBE2A UBE2L6 UBE2QL1 UBE2V1 UBE3D UBL7 UBLCP1 UBN2 UBR1 UBR2 UBTD2 UBXN8 UFC1 UGGT1 UGGT2 UGP2 UHMK1 UMPS UNK USB1 USF1 USP18 USP25 USP33 USP42 USP54 USP6NL USP9X USPL1 UVRAG VANGL1 VASH2 VCAM1 VCAN VDR VGLL4 VLDLR VMP1 VPS13B VPS37B VPS37C VPS51 VSIG10 VSIR VSTM5 VWA5A VWCE WARS1 WASF3 WASHC4 WDR25 WDR35 WDR41 WDR43 WDR76 WDR83 WHAMM WNT5A WSB1 WSB2 WWC2 WWC3 WWTR1 XAF1 XBP1 XIAP XPNPEP2 XPO4 XPO6 XPR1 XRN1 YAE1 YBX3 YME1L1 ZBP1 ZBTB1 ZC3H11A ZC3H12C ZC3H4 ZC3HAV1 ZCCHC2 ZCWPW1 ZDHHC17 ZDHHC2 ZDHHC5 ZDHHC9 ZEB2 ZER1 ZFHX3 ZFHX4 ZFP36L1 ZFPM2 ZFYVE19 ZFYVE21 ZFYVE26 ZHX2 ZMIZ1 ZNF114 ZNF217 ZNF22 ZNF280B ZNF318 ZNF319 ZNF516 ZNF567 ZNF598 ZNF618 ZNF628 ZNF658 ZNF703 ZNF710 ZNF789 ZNF791

Column: pbio.2004086.s007.docx-0-Human_Ensembl_ID
Caption: hostile to or act directly upon the virus lifecycle (based upon the scientific literature; **S2 Table**)  Antiviral genes analysed in this study.(DOCX)  Click here for additional data file
Genes (20): ADAR APOBEC3F APOBEC3G BST2 CH25H EIF2AK2 GBP1 GBP5 HERC5 IDO1 IFI16 IFIT1 IFIT2 IFIT3 IFITM1 IFITM2 IFITM3 ISG15 ISG20 MORC3

Column: pbio.2004086.s007.docx-0-Gene_name_1
Caption: hostile to or act directly upon the virus lifecycle (based upon the scientific literature; **S2 Table**)  Antiviral genes analysed in this study.(DOCX)  Click here for additional data file
Genes (12): MOV10 MX1 MX2 OASL PARP12 SAMHD1 SAT1 SLFN11 SP100 TRIM21 TRIM22 TRIM5

Column: pbio.2004086.s007.docx-0-Human_Ensembl_ID_1
Caption: hostile to or act directly upon the virus lifecycle (based upon the scientific literature; **S2 Table**)  Antiviral genes analysed in this study.(DOCX)  Click here for additional data file
Genes (20): MOV10 MX1 MX2 OAS1 OAS2 OASL PARP12 PML RNASEL RSAD2 SAMHD1 SAT1 SHISA5 SLFN11 SMC6 SP100 TRIM21 TRIM22 TRIM5 ZC3HAV1
